Paper: PMC4320925
Source: Rummagene, which extracts columns of genes from supplementary tables. Genes are given as human symbols even where the study used another organism, and not in the table's order.

Column: BMRI2015-798426.pdf-1-DNA-binding
Genes (10): FEV, FLI1, CREB1, DDIT3, ZNF384, ETV1, WT1, NR4A3, PATZ1, ERG
